Paper: PMC7423003
Gene lists read by software from the paper's tables and supplementary files (Rummagene). Names were converted to human gene symbols, whatever the organism studied; row order is not kept.

Column: IJNS-06-00033.nxml--OMIM
Caption: cobalamin, and methionine metabolism and their differential diagnosis at the biochemical level is complex (**Table 1**)  Markers of inherited and acquired disorders of propionate, cobalamin, and methionine metabolism, count of cases, and Collaborative Laboratory Integrated Reports (CLIR), tools* No. Cases606054251000MMAAMMAB277400MMACHCLMBRD1ABCD4HCFC1261000CUBN, AMNTCN2CD320-236200250940MTRR236250MAT 1AADKGNMTAHCY
Genes (12): ABCD4 ADK AHCY CD320 GNMT HCFC1 LMBRD1 MMAA MMAB MMACHC MTRR TCN2
